Source: Rummagene, which extracts columns of genes from supplementary tables. Genes are given as human symbols even where the study used another organism, and not in the table's order.

Genes (55): TRIM25 ANXA1 B3GALT2 ALDH3B1 MYLK4 CTSH LIN28A ANXA3 ACP5 SALL4 ACOT1 G2E3 CA7 ST6GALNAC1 TPBG MYLK STX11 COX8A AQP1 FGF14 P2RX1 GTF2F2 ART5 GDF9 CA4 CFC1 GSN ACTN2 ENDOD1 CTSZ CDC20 CIDEC KCNJ3 NANOS3 KCNH5 LMO7 GYG1 SNAPC1 GLO1 OVOL1 TNNI2 DLK1 DPYS NLRC3 COX17 GUCY2F TMPRSS9 GLRX2 ZP3 ZP4 NNT DNASE1L1 FOXH1 PRRX1 ABCA4
Column: aaw7006_Data_S1.xlsx-female_GO_genes-Sprot_name
Caption: Data S1

Genes (56): PTPN6 REL DSCAM GPR84 RGS16 BTK CD22 CXCL8 FOXL2 RUNX1 P2RY8 SCIN ICAM1 RAC2 S100P PLAU ARHGAP15 ADAP2 DCN TIMP2 DNASE2B SPI1 CYP7A1 ARHGAP22 CSF3R C6 CXCR3 BLK CRIP1 ABCC1 DOK2 LUM LCK AIF1 TLR1 MMP19 VTN FOXP1 WAS GRAP HGF TSPAN3 CSF2RB STAT3 ITGAM XCR1 TNFRSF6B CLEC7A FPR1 LPXN RGS18 SLC16A3 MMP17 MPEG1 TAGAP GRN
Column: aaw7006_Data_S1.xlsx-transitionary_GO_genes-Sprot_name
Caption: Data S1

Paper: PMC6620101
